Source: Rummagene, which extracts columns of genes from supplementary tables. Genes are given as human symbols even where the study used another organism, and not in the table's order.

Genes (7): FGF23 PIK3CB FGFR1 PIK3CA BRCA2 TP53 APC
Column: 12022_2023_Article_9775.nxml--Unnamed_0

Paper: PMC10511600
